Gene lists read by software from the paper's tables and supplementary files (Rummagene). Names were converted to human gene symbols, whatever the organism studied; row order is not kept.

Genes (998): PLGLB2 TDRD3 CDK13 LRRTM4 BACH2 DCC KIAA1328 ZMYND11 CD300C CCDC148 ARL13B ATP8A2 CCDC68 MFSD6 PHKA2 TFB2M ITGB3BP EXTL3 VPS13D KIF26A PPP1R12B DLG1 TSPAN12 CTSC CAMTA1 ZGRF1 ZSWIM8 RPS7 ZEB1 ENPP6 PTPN4 NLGN4X FOXO1 CRCT1 TXLNG CSMD1 STXBP5L CCDC178 ADGRB3 SCFD2 RSBN1 SACS COQ5 LRMDA SKIC8 MGST1 GABRB3 VDAC3 MYO7A POLR3A GTF2B ALKAL1 GRIK1 GLTP PTPRS EBF1 THSD4 GJA8 ARHGEF40 MAGI2 FAM135A PRDM6 COPS4 SHISA6 TRPM1 MLLT1 PDE11A SNTG2 NUP37 STAC WNT4 TBC1D19 GPR75-ASB3 WNK3 ZSWIM4 LIG4 SH3D19 RIMS2 CLCN3 CRX SLC25A43 PAXBP1 IL12RB2 CCDC149 ACAP2 AGPAT4 PAQR3 UTP6 VWA8 H2BC11 VCF1 CCDC88B PLCB1 SHLD2 STARD8 SPATA17 FBXO9 NCOA3 PCDH15 ACACA HTR4 NUS1 SVIL CHD7 ZMAT4 ZFAND3 FBXO11 GSK3B CIAPIN1 C22orf39 FAAH2 FGF13 RAB3C MUC17 MCMDC2 KIAA1958 PLA2G2C ZNF714 CTPS2 NFU1 DDX10 DENND1A ATP6V0E1 RRM1 LIMA1 ST7 CDH9 ACVR2A OSBPL9 SUPT3H INTS6 CECR2 SMC2 UBL3 CLIP2 DACH1 TENT5A FARP2 PITPNC1 SCAF8 SLC17A5 PACRG FRMPD2 CSTPP1 FDCSP COL19A1 CACNB2 ZDHHC14 SLC46A1 PLPP3 SHTN1 MRTFA MTMR8 SLC9A9 PPFIA2 FAT4 LDLRAD4 NBAS ANKRD46 MACROD2 SNAPC2 IQGAP2 SGO2 ZFAT PRKN RASAL2 GRM8 LOXL3 RFC4 CASTOR2 CDH19 ZNF492 DCLK1 SYCP2 SOX17 SGMS2 EXOC6B SYNE1 MID1 PORCN DPYD SSX7 EML6 PTPRZ1 ROBO1 LRCH2 ARID1B ZNF732 TTF1 PMS1 SEMA6A NAPEPLD YME1L1 CTIF MCF2L2 DMD NBEAL1 KRT74 ROS1 C8orf34 SLC9A7 BICD1 ATXN1 ANKRD29 FAM120A CACNG2 KIF5B FRMD7 GRID2IP PWWP3B AOAH LARS1 SEMA5A TNR SPACA7 ALK POLR3C TCAIM NTM IPO5 KLHL28 UBR1 PCMT1 RTL8A ZC3H3 RALGAPA1 PMFBP1 ARFGEF2 CATSPERE CLCA2 DLG2 ZFYVE21 CPPED1 CNTN1 GPC3 AGAP6 TMC7 FIRRM BAZ1A CHRDL1 MAF SDK1 ADGRL3 MAZ SLC8A1 EPS8 ZC2HC1A TBX15 APLP1 MAPK10 CHN1 CLEC12B TASP1 MED12L PARD3B CPVL MTM1 RORB EPHA7 COL25A1 DIP2A NTRK3 TNFRSF13B TBCK DCPH1 GPBP1 ARFGEF1 ZRANB3 SORCS1 MAP4K3 PDGFA STIM1 SAMTOR NPEPPS PRICKLE2 ARHGAP6 PKIB PANK4 LRRN1 SLC9C1 MYT1L MAOA SNX7 COPG1 OR52J3 EIF4E3 CDKAL1 PJA2 INPPL1 CENPV COPS2 CEP89 ALDH18A1 CD226 RNF10 IL1R2 TMEM63B CDH13 SNX25 CLASP1 KCTD16 ETV1 ARK2N IREB2 SMYD3 TET2 GPR39 TIAM1 PXDNL SH2D4A TFCP2 AHNAK RNF144A NDUFAF2 DNAAF11 TRMT9B KAT6A GYPC FBXW4 SPEN SLC30A4 TRPM6 JAG1 USP53 UGT8 CGNL1 ZSWIM6 SUN2 CFTR SMG1 CNDP1 UNC5C MTMR6 ORC5 CCN4 GOLM2 ZNF462 GXYLT1 ARHGEF26 NAALADL2 BBS9 NDUFAF5 AGO2 DNM3 NLGN1 TTC8 ZBTB38 FGF14 NELL1 EIF4G3 RUNDC3B CDYL VAV3 FOXC1 C2orf15 TFCP2L1 BTBD9 PTPN23 ASXL1 SUCO PPP1R9A AUNIP VCPIP1 SPG11 ZBTB40 TAF2 TFPI2 EXT1 ABCA3 C8orf88 TLE1 SCG3 GPR139 MTCL2 KLK15 SLC7A8 L3MBTL4 DGKG HEATR5B DPYSL2 SUGCT SGCZ ZMAT2 HELLS ADGRV1 SMARCC1 ADGRL1 MTUS2 USP43 SPON1 CPB1 CDA NCAN ZNF804B NALF1 VBP1 EDAR SH3RF3 PARN ANKIB1 AGBL1 ARHGAP24 CCDC102B SPOCK1 SESN1 USP32 SYNPR PPP1R16B EFNB2 COL24A1 MSANTD3-TMEFF1 LATS2 PRDM2 REPS1 QPCT CYP4F8 MICAL3 ADGRE5 CHSY1 INSC SEMA6B RGS7 MRPS28 GABBR2 SEC24D DSCAM SH3KBP1 C22orf42 ENAH ARHGAP10 EFHC2 SETBP1 THSD7A CFDP1 CEP152 CFI ZNF441 PTPRK RPRD2 NRXN1 NOX3 NTRK2 PDZRN4 RBMS3 TRIM72 EPHA6 PSD3 LYPD6B F13B KIF21A BNC2 CFHR3 SINHCAF PSMD14 TTN CCDC80 INPP5D BIRC5 BRINP3 PCDH17 STAG1 NGEF TSPAN15 VTI1A RBM6 ULK4 TEX9 EXOC4 NSUN6 EIF2S3B AGPS HEPH ENOX1 RABEP1 MCTP2 CHURC1-FNTB DNAJC1 C10orf53 KIAA0319 USP34 QTMAN PPIP5K2 PSMA3 TNS3 DIAPH3 SND1 RFX7 AFF2 ROR2 TUSC3 HPS5 DNAH7 PACSIN2 CSF3R RBM10 GSTM1 ITFG2 WDR48 ODF2L SENP6 P3H2 TMEM272 BMP1 RAB28 EYS ZSCAN31 IKZF2 SCEL RSPO3 RAI1 ARHGAP32 USP40 KIAA1217 SPATA24 RNF24 ZC3H6 DGKH TRAPPC2 FRMD3 SRGAP3 WASF3 SNTG1 ESRRG CHI3L2 NDUFB2 WDR88 MOGAT1 C1orf94 CACUL1 KPNA2 ASTN2 FRA10AC1 NCKAP1 TBC1D1 SMURF1 DLGAP2 HM13 IFT140 KANSL1L UVRAG EFEMP1 GRIA4 DYNC2H1 ACSL4 ZNF670 TJP1 NR1D2 ADAM2 ZNF608 PTPRD LRRFIP2 TNRC6B THOC2 SEMA3E TUBA1C PIGU HIKESHI GALNT17 HERC3 STARD3NL NALCN PLEKHA3 DPY19L1 SLC12A3 FRMD4B RIPPLY2 HEATR1 ASPH TMEM53 CEP63 SERPINB13 C1D ZDHHC17 LRPPRC AGMO EPHA5 PIP4K2B MS4A13 TYW1 RIOK3 PSME4 GATA4 LUC7L3 DSCAML1 GRIK2 CD69 ASAP2 EPCIP DOK6 NEK6 PALLD TMEM135 EPHA10 FSTL5 ADAMTSL1 MAST2 CNBD1 CPA4 RFX3 ANO2 TANC2 PPP1R1C MDGA1 HKDC1 WDR59 GOSR1 VIRMA BRD4 PRKCA MTF2 APBA1 CMTM4 GPR55 EPB41L4B FOXJ3 SNX14 AKAP8L TMTC2 KLF17 SYT1 CNIH3 METAP1D ATP2B1 HS2ST1 CAMK2D PROX1 KCNB2 AVEN KLHL35 LINGO2 SRBD1 BANK1 VTCN1 TRABD2B VNN1 SLC9C2 PLEKHA1 ARHGAP12 LPP IVD NSA2 ZNF281 XRCC5 WDR7 ELMOD2 WDR70 AHI1 HMBOX1 CDYL2 SLC22A16 CELF2 ZNF644 RAMP1 LRRC4C KCNIP1 RUNX1 VTA1 EPHX4 GNAI1 CADM1 WDR43 KANK1 MYOT OSBPL8 SYNPO2 PRMT2 RBM4B RADX ZMAT3 EPRS1 UNC5A DUS2 NOVA1 RHEB IP6K1 ACSS3 FMN2 CACNB4 DPP10 NEK11 GALNTL6 LEMD3 AFAP1L2 GRID2 KLF12 ATG5 CR1 INSR ACSL3 WWOX BRCA1 INPP4B CTNNA2 OSBPL10 ATRX ADAM23 CRTAP GPC6 KCNT2 TRAPPC10 ARHGAP30 ABCA8 CMC1 DOCK10 STAG2 CALN1 GFI1B ANKS1B NEK7 GIGYF2 PPP3CC CAMK4 CACNG3 ARPC1A ITGA9 NOL10 GRPR INTS9 ACVR2B MACF1 CPO PLEKHA7 ADCY9 OCA2 PIK3CA FGF1 CATSPERB SAMD9L MAMLD1 IL1RAPL1 ANKFN1 ADTRP ZNF277 SNCAIP FAM194C CASC3 WIPI2 DMXL1 ADAM29 RYR3 HIVEP2 IGF2BP2 COL22A1 DNAJC10 TBC1D22A CHST15 RRP15 NEDD4 HBG2 FERMT1 EDNRA CDH12 RGSL1 ARID4B IKZF3 CLIP1 SATB2 PDS5A ZNF362 AGAP1 PREPL AGTPBP1 TRAPPC8 TFAP2A NEGR1 ATP8A1 VPS13B MYBL1 C6orf132 PRKCH ATXN10 KCTD7 MOSPD1 KCNA1 CTU1 HIVEP1 AOX1 CCSER1 H1-6 IQUB RABGAP1L RBFOX1 SORBS1 TPM2 SCP2 EFCAB10 ME1 PRKD1 REC114 GLIPR1 ZSCAN4 VGLL1 IFT88 PIGN GNA13 RALGAPA2 RYR2 DDX60 ZNF728 TBX22 ASCC3 LCK RIT2 TFEC SLC9A1 SHANK2 LSM2 TRPM7 CCBE1 DAPK1 TSPAN8 RAB11A SYK ALX1 KIZ ATAD2B KIAA0513 HECW2 AGBL4 MAPRE2 RTN1 SNRNP40 NCOA7 TECPR2 MBD5 PIEZO2 HEBP2 AP1AR CABIN1 RNF103-CHMP3 FER1L6 GBF1 FHOD3 RELCH AFTPH DNAAF9 SGSM1 PLCL1 DGKB PAWR CALB1 POLN PACSIN1 ANKRD44 ZC3H8 GABRB1 BIRC6 FRZB NAA16 TANGO6 DDX6 NIPBL CNTNAP2 KIF9 WDFY2 LRP1B ADCY10 TPK1 GPBP1L1 NTNG1 PALM2AKAP2 CYP2J2 LRRC7 ZMIZ1 NECTIN2 PRTG EPHA3 GAS2 UBE2E2 FAHD1 IMMP2L ERG ZNF101 USP6 ANKRD28 RAD51B TLL1 BRD3 RNF150 COL9A1 CLSTN2 ZNF341 ZNF678 IQCJ-SCHIP1 TRIM64C CUX1 ZNF532 DGCR6L NRG3 ARHGEF7 MFNG MS4A14 FBN2 USP13 AGPAT5 PCDH9 ZNF230 GABPB1 POTEB3 MEF2A LRBA LHFPL3 PDE4D DNAJC13 UBR5 NELL2 RGL1 VPS41 NCKAP5 MAP2K1 GPHN PRKAB2 ATP13A4 PRKDC WDTC1 BABAM2 PTK2 TCF7L2 COL4A4 NTN1 CHAT ANOS1 CDK12 LARGE1 NRXN3 PRKCE GRIK5 PIK3R1 ADGRG6 NAV3 GRM5 RPA3 VXN ADGRD1 RGS6 NPAS3 CKAP5 SGPL1 CSMD3 SPOCK3 EDIL3 ROBO2 TMEM132D TTBK2 CNTNAP5 PIAS4 TENM2 ANO6 SLC46A2 NSL1 PDE10A TGM5 UBAP1 FOXK2 ZNF592 SV2B RALYL RXRG NUDCD3 MCU ACOT12 TRAPPC9 DEFB110 CLPSL2 CNTN5 RALGPS1 SENP7 DOCK8 XIRP2 NSMCE2 UPRT PKIA BNC1 OLA1 ADK PELI1 DTWD2 FOXP1 POP4 RIMBP2 KCNIP4 XYLT1 COL4A1 LAMC3 PLXDC2 FANCB CPA6 OR2L13 EXD1 PRKAG2 HUWE1 SOBP DIAPH2 EPHX1 TENM3 WBP1L TTLL5 GSR
Column: NAN-49-0-s001.xlsx-GENIC_INTERSECT_VCF-MID
Caption: relapse included truncating variants in ARID1A (p.Gln802SerfsTer15), ASXL1 (p.Gly646TrpfsTer12) and CIC (p.Leu510ThrfsTer4, p.Leu1249ThrfsTer6) (Table **S1**)  Data S1. Supporting Information  Click here for additional data file

Genes (57): ANO6 SGMS2 CLCNKA MUC6 WASHC2A KLRC2 RAD21 LRRC4 ANKRD28 VCX3A TRMT5 FLG IFRD1 WASHC2C ZNF479 SEMA4C FAM185A PRRT2 CLSTN2 PCDH19 LYST ODF2L ADGRE5 TBC1D3B VCX3B CCT6B DMD TMCO1 PDPR NUDT16 CBX4 GOLGA6L9 C6orf163 FAM3A BRAF SAMD11 PAWR THSD7A AFM CFAP97 FRG2B FMN1 HLA-DRB1 SLC9C1 TRIM64C SGO2 ALPI WASHC1 NALF2 NRAP USP17L22 SCN2A POM121 CYP2R1 MYT1L ZNF814 DDX11
Column: NAN-49-0-s001.xlsx-PRIMARY_VARIANTS-Gene

Genes (193): HLX FAM120A LRRC55 CSDE1 ABTB3 CFAP57 DIMT1 SLC23A1 KIAA1217 CSMD3 KMT2A CCAR2 IFNG FSD1 TMEM132D PRPS1L1 INO80C COL24A1 SRCAP PRRC2A THSD7A TRIM64C RAD54B KCNK17 ARID1A ZC3H3 ZFHX4 TBCB PLA2R1 CD36 CLSTN2 SRFBP1 SEC22C GBP3 MPP1 ABCA1 CTCF PAMR1 ZNF48 FLG2 ZNF260 TMEM79 ALYREF ADGRE5 ANKRD31 DNAH1 ARHGAP18 PREX1 ZNF468 SLC22A9 ATP1A1 ALPI CHRNA2 RNF25 NEK6 MDK ATP2A1 PRKCH SVEP1 SORBS3 TENM3 SH3TC1 LRP1B AVPR2 PRRT2 KHDRBS1 ALDH1L1 QSER1 TGFBR1 ARHGAP19 ABCA6 CYP2C18 HSP90AB1 MICAL3 RECQL5 ARID1B MAPK10 RBMX FLT3 NARS2 BRAF ARL13B CEP350 KTN1 LINGO3 UNC80 EXOSC10 IDI2 SEZ6L PID1 BLK ANGPT1 TEX47 NPLOC4 ODF2L KCNS2 EMCN PPM1H NHSL1 ZNF514 REC8 VWC2 ELAVL3 ABCA3 DCT MEGF10 CYS1 PAWR CCNJL CLN3 MAP3K7 FIGNL2 AGO3 NEFM RHOD DICER1 ANKRD30A MAGEL2 SPP2 SLC17A4 TBXAS1 CBLN3 HNRNPM HPCAL1 SCLT1 OPHN1 MYCBP FOXP2 MYL1 CHD8 DMXL2 HS6ST2 PDZD4 MDC1 RBFA C11orf65 MIA2 SGO2 UBTF ITSN1 SSB ZNF579 COL9A2 CIC PARP1 DNAH7 GAS2L3 COL17A1 DLAT TXNDC5 CASP5 CAMK1G TRPM3 KIF12 MLEC BCORL1 UHMK1 SUGP2 SERPINH1 TLCD5 PKHD1L1 OSGIN1 FAM89A DUS3L EYS RNPC3 CIP2A ZGRF1 POF1B HIRA NCAPD3 GPD1 KMT5A GSK3A DNAH2 PRAMEF15 TAX1BP1 ATF5 CRYBG1 NCOA3 MYO3B ZNF682 ASXL1 TMEM128 LRBA OR1G1 MFAP3 ZNF445 SLC18A2 MAPDA FAT4 C16orf89 CCKBR
Column: NAN-49-0-s001.xlsx-RELAPSE_VARIANTS-Gene

Paper: PMC10099894
